Paper: PMC12618888
Gene lists read by software from the paper's tables and supplementary files (Rummagene). Names were converted to human gene symbols, whatever the organism studied; row order is not kept.

Column: 41467_2025_64983_MOESM1_ESM.pdf-3-Target_Gene
Genes (5): PCNA, EGLN3, SLC1A1, CA9, NDRG1

Column: 41467_2025_64983_MOESM4_ESM.xlsx-Candidate_Barcode_analysis-Unnamed_1
Genes (83): CD70, RARA, ELF3, LPCAT1, PDZD7, KDM4B, BNIP3, RORA, B9D2, RIT1, NUDT18, PPFIA4, ENO2, ZNF114, RSBN1L, SPIRE1, ADSS1, MTR, NXPH4, SLC2A1, RNASET2, PDK1, PFKFB3, DOCK8, HPN, ARHGEF16, PKLR, SHMT2, CA9, SMPDL3A, BCKDHA, INSIG2, EFHC1, TES, SYTL2, SLC22A5, TTYH3, GAL3ST1, ANGPTL4, KSR1, TPK1, TNIP1, TLR3, SFXN3, KRABD3, KCNN1, HILPDA, SLC1A1, NDRG1, SLC28A1, EGLN3, NRN1, LGALS8, MXI1, RNF112, RNF183, BNIP3L, QSOX1, LGI4, ENDOV, C14orf180, PRELID2, TMEM243, UBE2D4, SYDE1, NEK6, P4HA2, LIN7B, CALD1, AK4, EFNA1, TUBA1A, NCKIPSD, STC2, DOC2A, C8orf58, DDIT4, ARRDC3, ADM, DMTN, FXYD1, SYBU, COXFA4L2

Column: 41467_2025_64983_MOESM4_ESM.xlsx-Sub_Candidate_Selection-Symbol
Genes (80): LIN7B, CA9, NXPH4, BNIP3L, ADM, C8orf58, SHMT2, PKLR, ELF3, MXI1, KRABD3, RNF112, LGALS8, BCKDHA, SYDE1, ARRDC3, KCNN1, KSR1, ADSS1, NUDT18, DOC2A, SLC28A1, CD70, NDRG1, LPCAT1, LGI4, TNIP1, RORA, SPIRE1, C14orf180, CALD1, ENO2, KDM4B, NRN1, UBE2D4, GAL3ST1, SLC1A1, RNASET2, SFXN3, TPK1, STC2, TMEM243, SLC2A1, AK4, ANGPTL4, DOCK8, RARA, HPN, SMPDL3A, COXFA4L2, EFHC1, SYBU, RNF183, NCKIPSD, RIT1, INSIG2, TTYH3, SYTL2, BNIP3, B9D2, QSOX1, SLC22A5, NEK6, TUBA1A, TES, PDK1, PPFIA4, TLR3, ENDOV, ZNF114, HILPDA, PRELID2, EGLN3, DDIT4, DMTN, P4HA2, PFKFB3, PDZD7, EFNA1, ARHGEF16

Column: 41467_2025_64983_MOESM4_ESM.xlsx-Sub_Candidates-Symbol
Genes (16): TLR3, PKLR, STC2, NDRG1, RNF112, EGLN3, BNIP3, RNASET2, EFNA1, SLC1A1, ARHGEF16, NEK6, INSIG2, BCKDHA, B9D2, SLC28A1
